Paper: PMC2827538
Source: Rummagene, which extracts columns of genes from supplementary tables. Genes are given as human symbols even where the study used another organism, and not in the table's order.

Column: pone.0009289.s020.xls-Table_S8a-Unnamed_1
Caption: 50 TF-related proteins that were used as bait in our experiment (Figure S7 and **Table S7**)  List of interacting protein pairs related to the 50 human TFs.(0.25 MB XLS)  Click here for additional data file
Genes (369): ABL1, ACP1, ACTL6A, ADA, AHR, AKT1, ALB, ANXA2, APBB1, APC, APEX1, AR, ARID3A, ARNT, ARRB2, ASGR1, ASGR2, ATF1, ATF2, ATF3, ATF4, ATF7, ATM, ATP6V0C, ATR, AURKA, BAG1, BAK1, BARD1, BAX, BCL2, BCL2L1, BCL3, BCL6, BCL9, BGLAP, BGN, BIRC3, BIRC5, BLM, BLOC1S1, BNIP3L, BRCA1, BRCA2, BRF1, BTG1, C1QBP, CA9, CACNA1C, CALR, CASP10, CASP2, CASP3, CASP6, CASP7, CASP8, CASP9, CBFB, CCNA2, CCND1, CCNG1, CCNT1, CCNT2, CD2, CD82, CDC25A, CDC25C, CDC27, CDC6, CDH1, CDH11, CDH15, CDH16, CDH2, CDH3, CDH5, CDH7, CDH8, CDH9, CDK2, CDK3, CDK4, CDK5, CDK6, CDK9, CDKN1A, CDKN2A, CDX2, CEBPA, CEBPB, CEBPD, CEBPE, CEBPG, CERS2, CFLAR, CHD3, CHEK1, CHUK, CLCN1, CR2, CREB1, CREBBP, CSF1, CSNK1D, CSNK1E, CSNK2A1, CSNK2A2, CSNK2B, CTBP1, CTNNA1, CTNNB1, CUX1, CXCL8, CYP19A1, DAB2, DARS1, DAXX, DCN, DDB2, DDIT3, DDX5, DEDD, DHCR24, DHX9, DMPK, DNMT1, DNMT3A, DSP, DUT, DVL1, E2F1, E2F2, E2F3, E2F4, E2F5, E4F1, EEF1D, EEF2, EGFR, EGR1, EIF2AK2, ELF1, ELF3, ELK1, ELK4, EP300, EPO, ERCC2, ERCC3, ERCC6, ERG, ESR1, ETS1, ETS2, FABP1, FADD, FAS, FKBP4, FLII, FOS, FOSB, FOSL2, FOXO3, FRK, GABPA, GADD45B, GATA2, GLI3, GPS2, GRB2, GRIN1, GSK3B, GTF2B, GTF2E1, GTF2E2, GTF2F1, GTF2F2, GTF2H1, GTF2I, GTF3A, GTF3C2, H3-3A, HCFC1, HDAC1, HDAC2, HES4, HIF1A, HMGA1, HMGB1, HMGB2, HNF1A, HNF4A, HNRNPM, HNRNPU, HOXA5, HOXA9, HSF1, HSP90AA1, HSPA1A, HSPA8, HSPA9, HTT, IFI16, IKBKB, IL1A, ING1, INSR, IRF1, IRF2, JAG1, JUN, JUNB, JUND, KAT2A, KLF5, KLF6, KLK3, KMT2A, KPNB1, KRT18, LMNA, MAF, MAP3K10, MAP3K8, MAPK1, MAPK10, MAPK14, MAPK3, MAPK8, MAPK9, MAX, MCM7, MDM2, MDM4, MED1, MEF2C, MEF2D, MEN1, MITF, MLH1, MNAT1, MPG, MRE11, MSX1, MT1G, MTERF1, MUC1, MXD1, MYB, MYC, MYL6, MYOD1, MYOG, NCF1, NDN, NELFA, NELFB, NELFE, NF2, NFATC2, NFE2L2, NFKB1, NFKBIA, NKX2-1, NOS3, NPM1, NR2F6, NR3C1, NR4A1, NR4A2, NR5A1, NTHL1, NUBP1, NUCLEOLIN, OPTN, PA2G4, PARP1, PAX8, PCBD1, PGR, PHB1, PIK3R1, PIN1, PITX2, PLAGL1, PLK3, PML, POLA1, POU2F1, PPARG, PPIA, PPP2CA, PRKAR1A, PRKCA, PRKDC, PRMT1, PRMT2, PRTN3, PSMC5, PTEN, PTGS2, PTP4A1, PURA, RAB11B, RAB8A, RAC3, RAD51, RAF1, RARB, RB1, RBBP4, REL, RELA, RRM2, RUNX1, RUNX2, RUNX3, RXRB, RXRG, S100A4, S100B, SCHIP1, SERPINB2, SFN, SHC1, SLC22A1, SLC25A4, SMAD2, SMAD3, SMAD4, SMARCA2, SMARCA4, SMARCB1, SMN1, SOD2, SP1, SRC, SS18, SSRP1, SSTR3, STAT3, STK11, STK4, TAF1, TAF12, TAF4, TAF5, TAF6, TAF9, TBP, TCF3, TEP1, TFAP2A, TFAP2C, TFCP2, TFDP1, THRB, TNF, TOP1, TOP2A, TOP2B, TP53, TSC22D3, TWIST1, UBE2K, XRCC6, YBX1, YY1, ZNF24

Column: pone.0009289.s020.xls-Table_S8a-Unnamed_3
Genes (1133): AARS1, AATF, ABCA9, ABRAXAS2, ACAD8, ACHE, ACIN1, ACP1, ACSL3, ACTR3, ADAM10, ADAM22, ADGRB3, ADGRL3, AGTPBP1, AHCTF1, AHSA1, AIP, AJAP1, AKAP1, AKAP10, AKAP11, AKAP12, AKAP13, AKAP4, AKAP7, AKAP8, AKAP8L, ALDH5A1, AMY2B, ANAPC10, ANGPTL1, ANK2, ANK3, ANKHD1-EIF4EBP3, ANKIB1, ANKRD11, ANKRD12, ANKRD2, ANP32A, ANP32B, ANP32E, ANXA7, AP1AR, AP3D1, APC2, APCDD1, APLP1, APLP2, APP, APPL1, ARFGEF1, ARHGAP21, ARHGAP32, ARHGEF4, ARHGEF6, ARHGEF7, ARID3B, ARID4A, ARID4B, ARL6IP4, ATF2, ATF7, ATF7IP, ATF7IP2, ATG14, ATG3, ATG7, ATP13A4, ATP1A1, ATP1A3, ATP1B1, ATP2A2, ATP5F1C, ATP5ME, ATP5PF, ATP6V1C1, ATP6V1D, ATP6V1E1, ATRNL1, AXIN1, AXIN2, BAIAP2, BANP, BATF, BAZ1B, BAZ2B, BBS7, BCAN, BCAS2, BCCIP, BDP1, BEX2, BEX3, BLTP1, BNC2, BOC, BRD2, BRD3, BRD7, BRD8, BRIX1, BTBD10, BTRC, BUD23, C1orf52, C4A, CABLES1, CABLES2, CABP1, CACNA1B, CACYBP, CALM2, CAMK2A, CAMSAP2, CARM1, CARS1, CBFA2T2, CBFB, CBX1, CBX4, CBX5, CBY1, CCAR1, CCDC25, CCDC88A, CCNA1, CCP110, CCT7, CCZ1B, CD209, CD82, CDC14A, CDC14B, CDC16, CDC23, CDC5L, CDH2, CDH24, CDON, CEBPZ, CENPB, CEP104, CEP350, CEP57, CERS2, CERT1, CHD2, CHD3, CHD4, CHD8, CHGB, CHL1, CHMP2A, CHMP2B, CHMP4A, CHMP4B, CHRM3, CIB1, CISD1, CLIP1, CLSTN1, CLTA, CLTC, CLU, CMSS1, CMTR1, CNOT2, COL7A1, COP1, COPG2, COPS4, COPS5, COPS6, COX6C, COX7B, CPLX1, CPLX2, CRBN, CREB3, CREB5, CREG1, CSNK2A1, CSNK2A2, CTDP1, CTNNA3, CTNNAL1, CTNNB1, CTNNBIP1, CUL1, CUL2, CUTA, CWC15, CWC25, CWC27, CYBC1, CYP51A1, DAAM2, DAP3, DAXX, DCAF1, DCAF6, DCLK1, DCTN1, DDX1, DDX21, DDX46, DDX5, DDX54, DEDD, DEDD2, DENR, DGCR8, DHX36, DKK1, DLG1, DLG5, DNAJB14, DNAJC12, DNAJC21, DNAJC8, DNER, DNTTIP2, DPP10, DPP6, DRAP1, DRG2, DROSHA, DSC3, DST, DVL1, DVL3, DYNC1H1, DYNC1I1, DYNC1LI1, DYRK1B, E2F1, E2F2, E2F4, E2F6, EAPP, EBNA1BP2, ECD, EDF1, EEF1B2, EEF1D, EEF1G, EEF2, EFEMP2, EGFR, EHBP1, EID1, EID2, EIF3A, EIF3D, EIF4A2, EIF4G2, EIF5B, ELL, ELP2, ELP3, EMC1, ENC1, EP400, EPB41L2, EPB41L3, EPHB4, EPHB6, EPRS1, EPS15, ERBB2, ERBIN, ERC1, ERC2, ERCC3, ERCC6, ERICH3, ERMN, ESF1, ESR1, ETS1, ETS2, EXOC6B, EXOSC10, EZR, FABP3, FAF1, FAM135A, FAM171A1, FAM50A, FARSA, FBXL5, FBXW7, FEZ1, FGF20, FHL2, FIP1L1, FKBP8, FOS, FOSL1, FOXH1, FOXO1, FOXO3, FOXO4, FSCN2, FSIP1, FTH1, FUBP1, FUS, G3BP2, GAB2, GABBR1, GABBR2, GABRA2, GAD1, GADD45G, GAS2L1, GAS7, GATA3, GATA4, GATA5, GFAP, GFM2, GGT7, GIGYF2, GJA1, GLUD2, GNA13, GNAS, GNL2, GNL3, GOLGB1, GOLM1, GOPC, GPR158, GRB14, GRIK2, GRIN1, GSK3B, GSR, GSTP1, GTF2A1, GTF2F1, GTF2F2, GTF2H1, GTF2I, H2AC11, H2BC11, H3-4, H4C14, H4C16, HAUS6, HBP1, HDAC2, HDAC3, HDAC5, HECTD1, HECTD3, HERC1, HIPK1, HIPK2, HIVEP2, HK1, HMGA1, HMGA2, HMGB1, HMGB2, HMGN3, HNF1A, HNRNPA2B1, HNRNPA3, HNRNPM, HNRNPU, HNRNPUL1, HOOK2, HOXB1, HSP90AA1, HSP90AB1, HSP90B1, HSPA1A, HSPA2, HSPA8, HSPA9, HSPD1, HSPH1, HTATSF1, HUWE1, ICA1, IDE, IDS, IFNGR1, IFT57, IGF1R, IGFBP2, IKBKB, IKZF5, IL1RAP, IL1RN, ING4, ING5, INTS13, INTS3, IPO8, IQGAP1, ITGB3BP, ITPRID2, JAKMIP1, JDP2, JMY, JUN, JUNB, JUND, KAT2B, KAT5, KHDRBS3, KHSRP, KIAA0408, KIDINS220, KIF1A, KIF1B, KIF21A, KIF2A, KIF5A, KIF5B, KIF5C, KLF10, KLF4, KLHL11, KLHL5, KMT2A, KMT2E, KPNA1, KTN1, L3MBTL3, LAS1L, LATS1, LDHB, LDOC1, LEF1, LEMD3, LIN37, LIN9, LONRF3, LRP1B, LRP2, LRP8, LRPAP1, LRRC59, LRRIQ1, LTN1, LTV1, MACF1, MACO1, MAD2L1, MAF, MAGI2, MAN1A2, MAP1A, MAP1B, MAP2, MAP2K1, MAP3K7, MAP4K4, MAP7, MAPK10, MAPK11, MAPK13, MAPK14, MAPK3, MAPK6, MAPK7, MAPK8, MAPK9, MAPKAPK2, MAPKAPK5, MAPRE3, MARCHF6, MARK3, MATR3, MAX, MBP, MCF2L, MCFD2, MDC1, MDM2, MDM4, MEA1, MED1, MED14, MED15, MED17, MED24, MEF2A, MEF2C, MEN1, MFAP1, MGST1, MIER1, MIS18BP1, MITF, MKS1, MLH1, MLLT10, MMUT, MNT, MORF4L1, MORF4L2, MPDZ, MPHOSPH8, MRPS33, MRPS35, MSH2, MSX2, MT1G, MTA1, MTA2, MTBP, MTERF4, MTPN, MTREX, MUC1, MXD3, MXD4, MXI1, MYB, MYBBP1A, MYBL2, MYC, MYCBP, MYCBP2, MYCL, MYCN, MYO18A, MYO5A, MYOD1, MYT1L, NACA, NAP1L1, NBN, NBPF14, NCAM2, NCOA1, NCOA2, NCOA3, NCOA4, NCOA6, NCOR1, NCOR2, NDC80, NDN, NDUFA12, NDUFAF2, NDUFS5, NEDD9, NEFL, NEFM, NELFB, NELFCD, NEURL2, NFATC2, NFE2L1, NFE2L2, NFKB1, NFKB2, NFKBIA, NFKBIE, NFYB, NFYC, NGFR, NGRN, NHERF1, NISCH, NLK, NMI, NOM1, NOMO2, NOP58, NOTCH1, NPDC1, NPM1, NR0B2, NR1H2, NR1I2, NR2E3, NR2F1, NR2F2, NR3C1, NR3C2, NR4A1, NR5A1, NR5A2, NRBP1, NRIP1, NSD2, NT5DC3, NTPCR, NUCB2, NUCKS1, NUCLEOLIN, NUDT21, NUDT6, NUDT9, NUMB, NUP153, NUP214, OCIAD1, OGA, ONECUT1, OPA1, OPTN, ORC2, OSBP, OSBPL8, OXCT1, P4HB, PABPN1, PACS1, PACSIN1, PAF1, PAM, PARD3, PARP10, PAX5, PAX8, PAXBP1, PBDC1, PBRM1, PCBD1, PCDH17, PCDHGC3, PCMTD1, PCNX1, PCSK6, PDIA3, PECAM1, PELP1, PFDN2, PFDN5, PFDN6, PFKP, PGAM5, PHB1, PHF14, PHF23, PHF3, PHIP, PIAS1, PIAS3, PIK3CB, PIK3R1, PIK3R3, PIN1, PITPNA, PITX2, PJA1, PKD1, PKIA, PKM, PKNOX2, PKP2, PLD3, PLEKHO1, PLS3, PMAIP1, PML, PNN, POGZ, POLR2A, POLR2E, POLR3D, POU1F1, POU2F1, POU2F2, PPAN, PPARG, PPARGC1A, PPIG, PPM1B, PPME1, PPP1R12A, PPP1R13B, PPP1R13L, PPP1R15A, PPP1R2, PPP1R9B, PPP2CA, PPP3CA, PPP4C, PRDM2, PREPL, PREX2, PRKACB, PRKAR1A, PRKAR1B, PRKD1, PRKRA, PRNP, PROP1, PRPF38B, PRPF6, PRR11, PRRC2A, PRRC2C, PSEN1, PSMC1, PSMC3IP, PSMC5, PSMD1, PSMD10, PSMD14, PSMD4, PSMD7, PSME3IP1, PTGES3, PTMA, PTMS, PTPN1, PTPN14, PTPRB, PTPRD, PTPRF, PTPRJ, PTPRK, PTPRN2, PTPRU, PTPRZ1, PTTG1, PURA, PYGO1, R3HDM1, RAB2A, RAB3GAP1, RABGAP1, RAC3, RACK1, RAD23B, RAD51, RAD54L, RAF1, RAN, RAPGEF6, RARS1, RASA1, RASGRF1, RB1, RBAK, RBBP4, RBBP5, RBBP6, RBBP7, RBBP8, RBBP9, RBL1, RBL2, RBM17, RBM39, RBM6, RBMX, RCHY1, RCN2, RECQL, RECQL4, RELA, RFC2, RGPD5, RGS3, RGS7, RHOA, RIBIN, RIMS1, RING1, RIOX2, RIPK3, RLF, RMP64, RNF168, RPL11, RPL13A, RPL18A, RPL21, RPL26, RPL27A, RPL30, RPL34, RPL35, RPL37, RPL37A, RPL41, RPL5, RPL9, RPLP2, RPS11, RPS12, RPS17, RPS18, RPS24, RPS25, RPS3A, RPS6KA4, RPS6KC1, RRM2B, RRP12, RSBN1, RSF1, RSRC1, RTN3, RUVBL2, RWDD1, RXRA, RXRB, RXRG, RYR2, RYR3, S100A1, SAE1, SAFB, SARAF, SART1, SBF2, SCD, SCG2, SCHIP1, SCN8A, SCOC, SCRN1, SDC2, SEC16A, SEC61A2, SEC62, SEC63, SELENBP1, SEMA6A, SENP2, SENP6, SEPTIN4, SEPTIN5, SERBP1, SERINC1, SERPINI1, SERTAD2, SET, SETD1A, SETD7, SF3A1, SF3A3, SF3B2, SF3B3, SGIP1, SGK1, SGSM2, SH3KBP1, SHISA5, SIN3A, SKI, SKIL, SKP2, SLC25A12, SLC25A27, SLC25A6, SLC4A10, SLC4A1AP, SLC4A8, SLC8A1, SLF2, SLIT2, SLU7, SMAD2, SMAD3, SMAD4, SMARCA2, SMARCA4, SMARCA5, SMARCB1, SMARCC1, SMARCD1, SMARCE1, SMC3, SMG1, SMPDL3A, SMURF2, SNAPC1, SNAPC3, SND1, SNIP1, SNRK, SNRNP200, SNRNP70, SNW1, SOD1, SOD2, SORBS1, SOS2, SP1, SP100, SP2, SP3, SP4, SPAG9, SPARCL1, SPART, SPI1, SPIB, SPOCK1, SPTAN1, SPTBN1, SRC, SREBF1, SREBF2, SREK1, SRF, SRP19, SRSF11, SRSF5, SS18, SSB, SSRP1, ST13, STAT1, STAT3, STAT4, STAT5A, STAT5B, STAT6, STK33, STK38, STK39, STMN1, STOML1, STRAP, STRN, STRN4, STX12, STX18, STX1A, STXBP1, SUGP1, SUGP2, SUMO1, SUPT3H, SUPT6H, SURF6, SUV39H1, SV2A, SYNGAP1, SYT1, SYTL2, TADA3, TAF1, TAF1A, TAF1B, TAF1C, TAF3, TAF4, TAF5, TAF6L, TAF9, TAL1, TAOK3, TASOR, TAX1BP3, TBCA, TBL1X, TBP, TCEAL2, TCEAL3, TCEAL5, TCEAL6, TCEAL9, TCERG1, TCF20, TCF3, TCF4, TCF7L1, TCF7L2, TDP2, TEAD1, TERF1, TF, TFAP2B, TFCP2, TFDP1, TFDP2, TFF1, TGFB1I1, TGFBR1, TGFBRAP1, TGM2, THOC1, THRA, THRAP3, THRB, TIAM1, TJP2, TLE1, TLN2, TMEM131, TMEM63A, TMEM87A, TMF1, TMPO, TMSB10, TMSB4X, TMX4, TNF, TNFRSF10B, TNFRSF10C, TNFRSF1A, TNFRSF1B, TNFSF10, TNFSF11, TNIP2, TNRC6B, TOB1, TOP1, TOP2A, TOPBP1, TOPORS, TP53, TP53BP1, TP53BP2, TP53I3, TP53INP1, TP73, TPI1, TPM2, TPR, TPT1, TRA2A, TRAM2, TRAP1, TRHDE, TRIM24, TRIM28, TRIP11, TRIP4, TRMT13, TRRAP, TSC1, TSG101, TSNAX, TSPYL2, TSPYL4, TTC14, TTC3, TTF2, TTK, TUBA1A, TUBA1B, TUBA4A, TUBA8, TUBB, TUBB2B, TUBB4B, TUBB6, TWIST1, TXN, TYMS, TYR, UBA2, UBE2A, UBE2I, UBE2Q2, UBE3A, UBTF, UBXN4, UBXN8, UNC5CL, UNK, UPF2, UQCRQ, URI1, USF2, USP11, USP16, USP24, USP39, USP7, USP9X, UST, UTF1, UXT, VARS1, VASP, VAV3, VCP, VDR, VEGFA, VEZT, VPS4A, WASL, WDR17, WDR45, WRN, WT1, WWOX, XBP1, XRCC5, XRCC6, YBX3, YWHAB, YWHAH, YWHAZ, YY1, ZBTB1, ZBTB16, ZBTB17, ZBTB7A, ZC3H13, ZCCHC17, ZEB1, ZEB2, ZFC3H1, ZFP91, ZFR, ZFYVE9, ZHX1, ZMAT2, ZMYM6, ZNF106, ZNF133, ZNF148, ZNF174, ZNF233, ZNF326, ZNF41, ZNF483, ZNF595, ZNF622, ZNF638, ZNF652, ZNF706, ZNF8, ZNHIT6

Column: pone.0009289.s018.xls-Table_S5-Unnamed_1; pone.0009289.s024.xls-Table_S11-Unnamed_1; pone.0009289.s014.xls-Table_S1-Unnamed_2; pone.0009289.s017.xls-Table_S4-Unnamed_1
Caption: to an ‘interacting region’ (IR) containing the interacting domains and/or motifs (Figure S3 and **Table S5**)  List of interacting regions (IRs) and verifications. ‘IR’ and ’Domain/motif (Prey)’ show IRs of prey proteins and the results of ‘Pfam searches’, respectively. ‘Verification IST number’ corresponds to the IST number used in the verification assays. See also Figures S3 and S4, ‘Definition of interacting regions (IR) and clusters’ in Supporting Methods. ‘Known PPIs’ indicate PPIs that overlap with LC PPIs obtained from NCBI (12/18/2006 ftp://ftp.ncbi.nih.gov/gene/GeneRIF/interactions.gz). ‘Pulldown (reciprocal)’ refers to the results of reciprocally performed pull-down assays. See Figure 1B and the ‘Verification of PPIs (IRs) by pull-down and real-time PCR assays’ section in the Supporting Methods. Data on class 3 are available upon request (contact EM-S [[e-mail removed]]).(0.22 MB XLS)  Click here for additional data file
Genes (50): ATF2, ATF7, CBFB, CERS2, CTNNB1, DEDD, E2F1, EEF1D, ETS1, FOS, GTF2F2, HES4, HNF1A, JUN, JUNB, JUND, MAX, MDM2, MTERF1, MYB, MYC, NDN, NELFB, NFKB1, NR2F6, NR3C1, NR4A1, NR4A2, OPTN, PAX8, PCBD1, PHB1, PITX2, PPARG, PRKAR1A, RAC3, RB1, RXRB, RXRG, SCHIP1, SMAD2, SOD2, SP1, SS18, TAF9, TFCP2, TNF, TP53, TWIST1, ZNF24

Column: pone.0009289.s018.xls-Table_S5-Unnamed_4; pone.0009289.s024.xls-Table_S11-Unnamed_3; pone.0009289.s017.xls-Table_S4-Unnamed_7
Genes (663): AARS1, ABCA9, ABRAXAS2, ACAD8, ACHE, ACIN1, ACP1, ACSL3, ACTR3, ADAM10, ADAM22, ADGRB3, ADGRL3, AGTPBP1, AHCTF1, AHSA1, AIP, AKAP11, AKAP12, AKAP8, AKAP8L, ALDH5A1, AMY2B, ANK2, ANK3, ANKHD1-EIF4EBP3, ANKIB1, ANKRD12, ANP32A, ANP32B, ANP32E, ANXA7, AP1AR, AP3D1, APCDD1, APLP1, APLP2, APP, APPL1, ARFGEF1, ARHGAP21, ARHGEF6, ARHGEF7, ARID4A, ARID4B, ARL6IP4, ATF2, ATG14, ATG3, ATG7, ATP13A4, ATP1A1, ATP1A3, ATP1B1, ATP2A2, ATP5F1C, ATP5ME, ATP5PF, ATP6V1C1, ATP6V1D, ATP6V1E1, ATRNL1, BAIAP2, BAZ1B, BAZ2B, BBS7, BCAN, BCCIP, BEX2, BEX3, BLTP1, BRD3, BRD7, BRIX1, BTBD10, BUD23, C1orf52, C4A, CABP1, CACNA1B, CACYBP, CALM2, CAMK2A, CAMSAP2, CARS1, CBX1, CCAR1, CCDC25, CCDC88A, CCP110, CCT7, CCZ1B, CDC23, CDC5L, CDH2, CEBPZ, CENPB, CEP104, CEP57, CERT1, CHD2, CHD3, CHD4, CHD8, CHGB, CHL1, CHMP2A, CHMP2B, CHMP4A, CHMP4B, CHRM3, CISD1, CLIP1, CLSTN1, CLTA, CLTC, CLU, CMSS1, CMTR1, CNOT2, COL7A1, COPG2, COPS4, COX6C, COX7B, CPLX1, CPLX2, CRBN, CREB3, CTNNAL1, CUL2, CUTA, CWC15, CWC25, CWC27, CYBC1, CYP51A1, DAAM2, DAXX, DCAF1, DCAF6, DCLK1, DCTN1, DDX1, DDX46, DDX5, DENR, DGCR8, DHX36, DNAJB14, DNAJC12, DNAJC21, DNAJC8, DNER, DPP10, DPP6, DRAP1, DRG2, DST, DYNC1H1, DYNC1I1, DYNC1LI1, EBNA1BP2, EEF1B2, EEF1G, EEF2, EHBP1, EIF3A, EIF3D, EIF4A2, EIF4G2, EIF5B, ELP2, EMC1, EP400, EPB41L2, EPB41L3, EPHB4, EPHB6, EPRS1, EPS15, ERC1, ERC2, ERCC3, ERCC6, ERICH3, ERMN, ESF1, EXOC6B, EXOSC10, EZR, FABP3, FAF1, FAM114A1, FAM135A, FAM171A1, FAM50A, FBXL5, FEZ1, FIP1L1, FKBP8, FOS, FSIP1, FTH1, FUS, GABBR1, GABBR2, GABRA2, GAD1, GAS7, GFAP, GFM2, GGT7, GIGYF2, GJA1, GLUD2, GNAS, GNL2, GNL3, GOLGB1, GOLM1, GOPC, GPR158, GRB14, GSR, GSTP1, GTF2A1, GTF2F1, GTF2I, HAUS6, HDAC2, HDAC5, HECTD1, HECTD3, HERC1, HIVEP2, HK1, HMGB1, HMGB2, HMGN3, HNRNPA2B1, HNRNPA3, HNRNPUL1, HOOK2, HSP90AA1, HSP90AB1, HSP90B1, HSPA1A, HSPA2, HSPA8, HSPA9, HSPD1, HSPH1, HTATSF1, HUWE1, ICA1, IDS, IFNGR1, IFT57, IFT70A, IGF1R, IKZF5, IL1RAP, INTS13, INTS3, IPO8, ITPRID2, JAKMIP1, JUN, JUNB, JUND, KHDRBS3, KIAA0408, KIDINS220, KIF1A, KIF1B, KIF21A, KIF2A, KIF5A, KIF5B, KIF5C, KLHL11, KLHL5, KMT2A, KMT2E, KPNA1, KTN1, L3MBTL3, LAS1L, LATS1, LDHB, LDOC1, LONRF3, LRP1B, LRP2, LRP8, LRPAP1, LRRC59, LRRIQ1, LTN1, LTV1, MACF1, MACO1, MAN1A2, MAP1A, MAP1B, MAP2, MAP4K4, MAP7, MAPK6, MAPRE3, MARCHF6, MARK3, MATR3, MBP, MCF2L, MCFD2, MEA1, MEF2C, MGST1, MITD1, MKS1, MMUT, MPDZ, MPHOSPH8, MRPS33, MRPS35, MTERF4, MYO18A, MYO5A, MYT1L, NAP1L1, NBPF14, NCAM2, NCOA2, NCOR1, NCOR2, NDUFA12, NDUFAF2, NDUFS5, NEFL, NEFM, NFKBIA, NGRN, NISCH, NOM1, NOMO2, NOP58, NSD2, NT5DC3, NTPCR, NUCKS1, NUCLEOLIN, NUDT21, NUDT6, NUDT9, OCIAD1, OGA, OPA1, OPTN, OSBP, OSBPL8, OXCT1, P4HB, PABPN1, PACSIN1, PAF1, PAM, PAXBP1, PBDC1, PBRM1, PCDH17, PCDHGC3, PCMTD1, PCNX1, PCSK6, PDIA3, PELP1, PFDN2, PFDN5, PFDN6, PFKP, PGAM5, PHF14, PHF23, PHF3, PHIP, PIK3CB, PIK3R1, PITPNA, PKIA, PKM, PKNOX2, PKP2, PLD3, PLS3, PNN, POLR3D, PPAN, PPIG, PPM1B, PPME1, PPP1R12A, PPP1R15A, PPP1R2, PPP1R9B, PPP2CA, PPP3CA, PRDM2, PREPL, PREX2, PRKACB, PRNP, PRPF38B, PRPF6, PRRC2A, PRRC2C, PSMC1, PSMC5, PSMD1, PSMD14, PSMD4, PSMD7, PSME3IP1, PTMA, PTMS, PTPRD, PTPRN2, PTPRZ1, R3HDM1, RAB2A, RAB3GAP1, RABGAP1, RAD23B, RAN, RAPGEF6, RARS1, RASA1, RASGRF1, RBBP6, RBM17, RBM39, RBM41, RBM6, RBMX, RCN2, RFC2, RGPD5, RGS3, RGS7, RHOA, RIMS1, RLF, RMP64, RNF168, RPL13A, RPL21, RPL26, RPL27A, RPL30, RPL34, RPL35, RPL37, RPL37A, RPL41, RPL9, RPLP2, RPS11, RPS12, RPS17, RPS18, RPS24, RPS25, RPS3A, RPS6KC1, RRP12, RSBN1, RSF1, RSRC1, RTN3, RWDD1, RYR2, RYR3, S100A1, SAFB, SARAF, SART1, SBF2, SCD, SCG2, SCHIP1, SCN8A, SCOC, SCRN1, SDC2, SEC16A, SEC61A2, SEC62, SEC63, SEMA6A, SENP2, SENP6, SEPTIN4, SEPTIN5, SERBP1, SERINC1, SERPINI1, SET, SETD1A, SF3A3, SF3B2, SGIP1, SGSM2, SH3KBP1, SLC25A12, SLC25A27, SLC25A6, SLC4A10, SLC4A1AP, SLC4A8, SLC8A1, SLF2, SLIT2, SLU7, SMAD2, SMARCA2, SMARCA4, SMARCA5, SMARCC1, SMC3, SMPDL3A, SNRNP200, SNRNP70, SOD1, SORBS1, SOS2, SPARCL1, SPART, SPOCK1, SPTAN1, SPTBN1, SREK1, SRP19, SRSF11, SRSF5, SSB, SSRP1, ST13, STAT1, STK33, STK38, STK39, STMN1, STOML1, STRN, STRN4, STX12, STX18, STX1A, STXBP1, SUGP1, SUGP2, SUPT6H, SURF6, SV2A, SYNGAP1, SYT1, SYTL2, TAF3, TAOK3, TASOR, TBC1D9B, TBCA, TCEAL2, TCEAL3, TCEAL5, TCEAL6, TCEAL9, TCERG1, TERF1, TF, THOC1, THRAP3, TJP2, TLN2, TMEM131, TMEM63A, TMEM87A, TMF1, TMSB10, TMSB4X, TMX4, TNRC6B, TOP1, TP53BP1, TPI1, TPR, TPT1, TRA2A, TRHDE, TSC1, TSNAX, TSPYL2, TSPYL4, TTC14, TTC3, TUBA1A, TUBA1B, TUBA4A, TUBB, TUBB2B, TUBB4B, UBE2Q2, UBTF, UBXN4, UBXN8, UNK, UPF2, UQCRQ, URI1, USP11, USP16, USP24, USP39, USP7, USP9X, UST, VASP, VAV3, VCP, VPS4A, WASL, WDR17, WDR45, XRCC5, XRCC6, YWHAB, YWHAZ, ZBTB1, ZC3H13, ZCCHC17, ZEB2, ZFC3H1, ZFP91, ZFR, ZFYVE9, ZHX1, ZMAT2, ZMYM6, ZNF106, ZNF133, ZNF148, ZNF233, ZNF326, ZNF41, ZNF483, ZNF595, ZNF622, ZNF638, ZNF652, ZNF706, ZNF766, ZNHIT6

Column: pone.0009289.s019.xls-Table_S6a-Table_S6_List_of_Pfam_domains_assigned_to_IRs
Caption: domains, we demonstrated good alignment with the corresponding full-length proteins (Figure S5, S6 and **Table S6**)  List of Pfam domains assigned to IRs.(0.04 MB XLS)  Click here for additional data file
Genes (32): ATF2, CBFB, CERS2, CTNNB1, DEDD, EEF1D, ETS1, FOS, GTF2F2, JUN, JUND, MAX, MDM2, MYB, MYC, NFKB1, NR3C1, NR4A1, NR4A2, PAX8, PHB1, PPARG, PRKAR1A, RAC3, RXRB, SCHIP1, SMAD2, SP1, SS18, TAF9, TNF, ZNF24
